Paper: PMC3688827
Gene lists read by software from the paper's tables and supplementary files (Rummagene). Names were converted to human gene symbols, whatever the organism studied; row order is not kept.

Column: pone.0065128.s004.docx-0-Gene_Symbol
Caption: genes with direct connections to ITGAV or ITGA5 were differentially expressed (Figure 6 and **Table S4**)  List of genes downstream from the ITGA5/ITGAV and SRC axis from figure 6 . The list represents genes differentially expressed between BCG, H37Ra and M. smeg infection compared to un-infected control (Ctl). The genes were classified as groups directly downstream of ITGA5/ITGAV, or from AHR signaling, NF-kB mediated NLRP3 inflammasome activation and NRF2-mediated oxidative stress response pathways.(DOCX)  Click here for additional data file
Genes (37): ABCC1, AHR, ATF3, ATF4, BMAL1, CDKN1A, CTNNB1, DNAJB2, DNAJB6, EGR1, FAS, FN1, FOS, FOSL1, GCLC, GSTA2, HERPUD1, HMOX1, ITGA5, ITGAV, JUNB, KPNA3, MAFF, MAFK, MYC, NFKB1, NFKB2, NLRP3, PLAUR, PVR, REL, SOD2, SRC, TGFB1, TGM2, THBS1, TXNRD1

Column: pone.0065128.s006.docx-0-Gene
Caption: involving MTB survivability [44]–[46]. Many of these genes were differentially expressed in our study (**Table S6**)  List of regulated genes identified by two previous functional screens. The list represents the list of the host factors identified from two previous siRNA screens [44]–[46] and also regulated in our study. The list demonstrated the fold-change of the regulated genes from BCG, H37Ra and M. smeg compared to un-infected control.(DOCX)  Click here for additional data file
Genes (17): ACTR1B, ARPP19, BTG2, CAMK2D, CENPK, CSNK1D, DUSP6, GALNT2, HCAR2, KLHL11, NEK7, PGM1, PXK, REV3L, ST8SIA4, TOP2A, ULK1

Column: pone.0065128.s005.docx-0-Up_Stream_Genes
Caption: SRC is a key gene controlling most of the up-regulated genes (29 of 49; **Table S5**)  List of genes downstream from eight genes regulated by ITGAV and/or ITGA5. The list represents the eight genes (FN1, Gp49a, PLAUR, SRC, TGFB1, TGM2, THBS1 and Pvr) defined by pathway analysis. The “Gene” column indicates genes directly downstream from these eight genes with exception of Pvr which had no direct downstream interactions defined by Ingenuity Pathway Analysis.(DOCX)  Click here for additional data file
Genes (6): FN1, PLAUR, SRC, TGFB1, TGM2, THBS1

Column: pone.0065128.s007.docx-0-Gene_Name
Caption: un-logged values were used. The primer pairs used in this study are listed in **Table S7**  List of the primers used for qPCR. The list represents the list of primer sequences used for SYBR Green quantitative real time PCR (qPCR) (figure 3) with additional primers for 3 housekeeping genes.(DOCX)  Click here for additional data file
Genes (31): ACOD1, AHR, ATF3, AURKB, CCL3, CCL4, CCL5, CCL7, CCND3, CENPF, CSF1, CXCL10, CXCL2, GAPDH, ICAM1, IL10, IL1A, IL1B, IL1RN, IL6, IL6R, ITGA5, ITGAV, JUNB, KIF11, MAF, NLRP3, OSM, TNF, TNFAIP3, TNFRSF1B

Column: pone.0065128.s002.docx-0-Gene_Symbol
Caption: strong, positive association between QPCR and microarray data (R2 = 0.91) (Figure 3 and **Table S2**)  qPCR and array fold-change comparison. Log2 fold-change from the results of qPCR and fold-change from microarray experiments are listed for validation of differential expression from a selected set of 31 genes by quantitative real time PCR (qPCR) (figure 3) with respect to mycobacterial infection samples comparing to uninfected control.(DOCX)  Click here for additional data file
Genes (30): ACOD1, AHR, ATF3, AURKB, CCL3, CCL4, CCL5, CCL7, CCND3, CENPF, CSF1, CXCL10, CXCL2, ICAM1, IL10, IL1A, IL1B, IL1RN, IL6, IL6R, ITGA5, ITGAV, JUNB, KIF11, MAF, NLRP3, OSM, TNF, TNFAIP3, TNFRSF1B
